Paper: PMC6416249
Gene lists read by software from the paper's tables and supplementary files (Rummagene). Names were converted to human gene symbols, whatever the organism studied; row order is not kept.

Column: 41598_2019_40939_MOESM2_ESM.xlsx-Table_S4-Unnamed_1
Caption: Dataset 1
Genes (710): A1CF, AATF, ABT1, ACAA2, ADARB1, ADARB2, ADD1, ADK, AKAP17A, AKAP8, AKAP8L, ALDH6A1, ALKBH5, ALYREF, ANXA2, ANXA7, APEH, APEX1, API5, APOBEC3B, APOBEC3C, APOBEC3F, ARCN1, ARF1, ARL6IP4, ASS1, ATP5F1A, ATP5F1B, ATP5F1C, BCCIP, BOP1, BRIX1, BST2, BTF3, BUD13, BUD23, BZW1, C14orf93, C1orf52, C4BPA, CACYBP, CANX, CAPRIN1, CASC3, CAST, CAVIN1, CCDC47, CCDC9, CCDC9B, CCT3, CCT4, CCT6A, CDC40, CDKN2A, CDV3, CELF1, CELF2, CFAP20, CFL1, CHCHD1, CHLSN, CHTOP, CIRBP, CISD2, CKAP4, CMSS1, CNBP, CNN2, CNN3, CNOT4, COA6, CORO1A, CPEB2, CPEB3, CPEB4, CPNE3, CPSF4, CPSF6, CPSF7, CRKL, CSNK1E, CSRP1, CSTB, CSTF1, CSTF2T, CSTF3, CTTN, CWC15, CYCS, DARS1, DBR1, DCD, DCN, DDX1, DDX17, DDX18, DDX19A, DDX28, DDX39A, DDX3X, DDX41, DDX49, DDX5, DDX50, DDX51, DDX52, DDX55, DDX56, DDX6, DEK, DHX33, DIMT1, DKC1, DLD, DNAJC2, DNAJC21, DUSP11, DUSP14, DUSP9, DYNC1LI1, EBNA1BP2, EDF1, EEF1A1, EIF1, EIF1AX, EIF1B, EIF2AK2, EIF2D, EIF2S1, EIF2S2, EIF3E, EIF3G, EIF3H, EIF3J, EIF3L, EIF4B, EIF4E, EIF4E2, EIF5A, ELAVL1, ELAVL2, ENO1, EPS8L3, ERAL1, ERH, ERI3, ESRP2, ETF1, EXOSC2, EXOSC6, EZR, F11R, FADS2, FAM32A, FAM50A, FARSA, FARSB, FASTKD2, FASTKD3, FASTKD4, FAU, FBL, FCF1, FEN1, FIP1L1, FKBP3, FKBP4, FLYWCH2, FMC1-LUC7L2, FMR1, FSCN1, FUBP3, FUS, FYTTD1, G3BP1, G3BP2, GGCT, GLRX3, GNL2, GNL3, GOT2, GRB2, GRN, GRWD1, GSPT1, GSPT2, GTF2E2, GTF2F1, GTPBP1, GTPBP10, GTPBP4, H1-0, H1-10, H1-2, H1-3, H1-4, H4C14, HABP4, HADHB, HARS2, HLA-A, HMGB3, HMGN2, HMGN5, HNRNPA0, HNRNPA2B1, HNRNPAB, HNRNPC, HNRNPCL1, HNRNPD, HNRNPDL, HNRNPF, HNRNPH1, HNRNPH2, HNRNPH3, HNRNPL, HNRNPLL, HNRNPM, HNRNPR, HNRNPUL2, HSP90AA1, HSP90AB1, HSPA5, HSPA8, HSPA9, HSPD1, HSPE1, IBA57, IDH1, IFIT2, IFIT5, IGF2BP1, IGF2BP2, IGF2BP3, IMP3, ISG20L2, ISY1, JUN, KCTD12, KHDRBS3, KHSRP, KNOP1, KPNA2, KRI1, KRR1, KRT18, KYAT3, LARP4, LARP4B, LARP7, LAS1L, LBR, LDHA, LGALS1, LGALS3, LIN28B, LLPH, LMF2, LRRC47, LSM1, LSM14B, LSM2, LSM3, LSM4, LSM6, LTA4H, LYAR, MAGOH, MAGOHB, MANF, MAPRE1, MAZ, MBNL1, MBNL2, MBNL3, MCRIP2, MDH2, MECP2, MEPCE, METTL16, MEX3A, MEX3B, MEX3C, MEX3D, MGST1, MKRN1, MKRN2, MKRN3, MPHOSPH10, MRM1, MRPL1, MRPL10, MRPL11, MRPL13, MRPL14, MRPL2, MRPL20, MRPL22, MRPL27, MRPL3, MRPL32, MRPL39, MRPL4, MRPL40, MRPL41, MRPL42, MRPL43, MRPL44, MRPL45, MRPL54, MRPS10, MRPS11, MRPS12, MRPS14, MRPS18C, MRPS21, MRPS23, MRPS24, MRPS28, MRPS35, MSI1, MSI2, MTDH, MTERF1, MTHFSD, MTIF2, MTO1, MTPAP, MYEF2, NAA38, NAF1, NAP1L4, NARS1, NCBP2, NCOA5, NDUFV3, NELFE, NGDN, NGRN, NHP2, NIFK, NIP7, NKRF, NMD3, NME1, NMT1, NOA1, NOC2L, NOC4L, NOL10, NOL11, NOL12, NOLC1, NONO, NOP16, NOP53, NOP56, NOP58, NOP9, NOSIP, NOVA1, NOVA2, NPM1, NPM3, NQO1, NSRP1, NSUN5, NTPCR, NUCKS1, NUCLEOLIN, NUDT16L1, NUFIP2, NXF1, OASL, P4HB, PABPC1, PABPC4, PABPC4L, PABPN1, PAIP1, PARN, PARP12, PATZ1, PAWR, PCBP1, PCBP2, PCBP3, PCBP4, PCSK9, PDAP1, PDIA3, PDIA4, PEBP1, PEF1, PEG10, PES1, PFN1, PGRMC1, PHF5A, PHF6, PIN4, PKM, PNN, PNO1, POLDIP3, POLR1G, POP7, PPAN, PPHLN1, PPIA, PPIB, PPIE, PPIF, PPIL4, PPP1CC, PRDX1, PRKAR2A, PRKRA, PRMT1, PRPF3, PRPF31, PRPF38A, PRPF38B, PRR3, PSIP1, PSMC1, PSMD4, PSPC1, PTBP1, PTBP2, PTBP3, PTCD1, PTCD2, PTCD3, PTDSS1, PTPN1, PTRH1, PUF60, PUM3, PURB, PURG, PUS7, PYM1, QKI, RACK1, RALY, RALYL, RAMAC, RAN, RARS2, RAVER1, RBFOX2, RBM14, RBM3, RBM39, RBM4, RBM42, RBM45, RBM47, RBM4B, RBM7, RBM8A, RBMS2, RBMX, RBMX2, RBMXL1, RBPMS, RCC2, RDX, REPIN1, RIDA, RNPS1, RPF1, RPF2, RPL11, RPL12, RPL13, RPL13A, RPL14, RPL15, RPL17, RPL18, RPL18A, RPL21, RPL22, RPL23, RPL23A, RPL24, RPL26, RPL27, RPL27A, RPL28, RPL29, RPL3, RPL30, RPL31, RPL32, RPL35, RPL35A, RPL36, RPL36A, RPL37A, RPL6, RPL7, RPLP0, RPN1, RPP25, RPP25L, RPP30, RPS10, RPS11, RPS12, RPS13, RPS14, RPS15, RPS15A, RPS16, RPS17, RPS18, RPS19, RPS19BP1, RPS20, RPS21, RPS23, RPS24, RPS25, RPS26, RPS27, RPS27A, RPS27L, RPS28, RPS3, RPS4X, RPS5, RPS7, RPSA, RPUSD2, RPUSD3, RPUSD4, RRP15, RRP8, RRP9, RRS1, RSL1D1, RSL24D1, RSRC2, RTCA, RTCB, RTF1, S100A16, S100A4, SAMD4A, SAMD4B, SAP18, SARNP, SARS2, SCAMP2, SCG3, SDAD1, SEC61A1, SEC61B, SELENOH, SERPINH1, SF1, SF3A2, SF3A3, SF3B4, SF3B6, SFPQ, SLC16A3, SLC25A11, SLC25A5, SLC3A2, SLIRP, SNRNP40, SNRNP70, SNRPA, SNRPA1, SNRPB, SNRPC, SNRPD1, SNRPD2, SNRPD3, SNRPG, SNTB2, SNU13, SNW1, SPATS2, SPATS2L, SPOUT1, SREK1, SRFBP1, SRP14, SRP19, SRP54, SRP72, SRPK1, SRPK2, SRPRA, SRSF12, SRSF2, SRSF3, SRSF4, SRSF5, SRSF6, SRSF7, SRSF8, SRSF9, SSB, SSBP1, SSR1, SSRP1, STAU1, STAU2, STIP1, STRAP, STXBP1, SUB1, SUCLG1, SUGP1, SUMO1, SUMO2, SURF6, SYF2, SYNCRIP, TACO1, TAF15, TAGLN2, TARDBP, TBCA, TCP1, TDRD3, TECR, TEFM, TENT4B, TFB1M, TFB2M, THUMPD1, TIA1, TIAL1, TMA16, TMEM214, TMPO, TPD52L2, TPT1, TRA2A, TRAP1, TRIM25, TRIP6, TRMT1, TRMT10A, TRMT1L, TRMT2A, TRNAU1AP, TRUB1, TSFM, TSLIG3A, TSLIG3B, TUFM, TWF2, TXN, TXNDC5, U2AF1, U2AF2, UBC, UBE2I, UBE2L3, UBE2N, UBFD1, UCHL5, UPF3B, UTP15, UTP18, UTP4, WBP11, WDR43, XRCC5, XRCC6, YARS1, YBX1, YBX2, YBX3, YTHDC1, YTHDF1, YTHDF3, YWHAE, YWHAG, YWHAZ, ZC3H10, ZC3H14, ZC3H15, ZC3H8, ZCCHC24, ZCCHC3, ZCCHC7, ZCCHC8, ZCCHC9, ZCRB1, ZFP36, ZFP36L1, ZFP36L2, ZMAT3, ZNF326, ZNF346, ZNF385A, ZNF579, ZNF622, ZNF768, ZRANB2, ZYX
